Paper: PMC11413503
Gene lists read by software from the paper's tables and supplementary files (Rummagene). Names were converted to human gene symbols, whatever the organism studied; row order is not kept.

Column: MCO2-5-e705-s001.docx-2-GPCR_Targets
Genes (25): CCKAR HTR1B HRH2 CHRM2 ADRB1 AVPR1A SLC6A4 EDNRA SLC6A3 ADRA1A CHRM3 HRH1 ADORA2A HTR1A OPRK1 DRD1 HTR2B CNR2 OPRD1 HTR2A OPRM1 ADRA2A CHRM1 CNR1 ADRB2
